Source: Rummagene, which extracts columns of genes from supplementary tables. Genes are given as human symbols even where the study used another organism, and not in the table's order.

Genes (8): FAS, CD28, CD69, CXCR5, CD4, CCR7, CD14, CD8A
Column: mBio.01971-19-st002.docx-0-Marker

Paper: PMC6945967
